Gene lists read by software from the paper's tables and supplementary files (Rummagene). Names were converted to human gene symbols, whatever the organism studied; row order is not kept.

Genes (5): TAF7, TAF3, TAF6, TAF4, TAF1
Column: 1477-5956-7-46.nxml--Protein
Caption: in the context of their protein complexes were detected and quantified (Fig 2, Table **1**)  Quantification of phosphorylations on TBP interactors in cell cycle-blocked cellsTAF1TAF3TAF4TAF7TAFI41/TAF1DProteinTAF6

Genes (19): TAF4, TAF3, TAF5, TAF6, TAF1A, TAF1D, TAF1, TAF8, TAF11, BRF1, TAF12, TAF7, TAF1B, TAF9, TAF2, TAF10, TBP, TAF1C, BTAF1
Column: 1477-5956-7-46-S1.XLS-seq_coverage-Unnamed_1
Caption: strongly reduced SILAC ratios (relative to asynchronous). Our results indicate that all subunits of SL**1**  Additional file 1Sequence coverage for identified TBP interactors  Click here for file

Paper: PMC2804597
